Paper: PMC7892453
Gene lists read by software from the paper's tables and supplementary files (Rummagene). Names were converted to human gene symbols, whatever the organism studied; row order is not kept.

Column: fimmu-11-632239.nxml--Gene_symbol; Table_1.docx-0-Unnamed_0; Table_1.docx-1-Unnamed_0; Table_1.docx-2-Gene_symbol
Caption: 51 proteins to stem cell secretomes, respectively. The Venn Diagram results were shown in **Table 12**  The cytokines and secretomic genes shared between four tissue Treg (SP, LN, int, VAT) and four types of stem cells were summarized (hESCs_PMID: 22984290, hBMSCs_PMID: 22674502, hASCs_PMID: 20184379, and MSCs_PMID: 23685070)1LAMC1ECM1CRLF1DKK3CSF13LIFIGFBP7MIFIL1R2
Genes (9): ACTB B2M GAPDH GUSB HMBS PGK1 RPLP0 TBP YWHAZ

Column: fimmu-11-632239.nxml--Promoted_signature_6_108
Genes (13): CCR8 GBP2 GPR83 IKZF2 IKZF4 IL33R ITGAE KLRG1 LGALS3 NIBAN1 NRP1 PRDM1 SDC4

Column: fimmu-11-632239.nxml--IL2RB_promoted_cytokine_chemokine
Genes (32): AREG AURKB BCL6 BIRC5 CCL5 CCR2 CCR6 CCR8 CCR9 CCRL2 CD38 CD83 CDC25B CDCA8 CEP55 CXCL2 ECM1 F13A1 GPR15 HMOX1 IL18R1 IL2RB IL33R ITGA4 LITAF NRP1 NUSAP1 RORA STMN1 TNFRSF9 TPX2 TWSG1

Column: fimmu-11-632239.nxml--Unnamed_4
Genes (9): BMP7 CD86 IL2 PADI2 PIK3CD PTPN9 SOCS3 STX1A TNFSF11

Column: fimmu-11-632239.nxml--Numbers_of_overlapped_genes
Genes (9): CRLF1 CSF1 DKK3 ECM1 IGFBP7 IL1R2 LAMC1 LIF MIF

Column: Table_1.docx-3-upregulated_signature
Caption: The average expression levels of both upregulated TFs in VAT Treg were analyzed in six Treg clusters  Click here for additional data file
Genes (30): ARHGAP31 BATF CAPG CD69 CD7 CD80 CTLA4 DUSP4 EPSTI1 FOS GBP3 GPR83 IL33R IL6R ITGAE KLRG1 LTA MAF NR4A1 NRP1 NT5E P2RY10 PGLYRP1 PIM2 PMAIP1 S100A4 SOCS2 TNFRSF18 TNFRSF4 ZSCAN29

Column: Table_1.docx-4-downregulated_signature
Caption: The average expression levels of both upregulated TFs in VAT Treg were analyzed in six Treg clusters  Click here for additional data file
Genes (19): CCR8 CXCR4 EGR1 EOMES EZH2 FGL2 FOSL2 GZMB ID2 IGFBP4 IL12RB2 IL2 LGALS1 PDCD1 PDE3B POLE SLC16A3 TBX21 XCL1

Column: Table_1.docx-5-Gene_Symbol
Caption: The average expression levels of both upregulated TFs in VAT Treg were analyzed in six Treg clusters  Click here for additional data file
Genes (9): CCL8 IFNL1 IL12B IL13 IL17F IL7 LIF SOCS1 TNF

Column: Table_1.docx-6-SYMBOL
Caption: The average expression levels of both upregulated TFs in VAT Treg were analyzed in six Treg clusters  Click here for additional data file
Genes (54): CASP1 CCL17 CCL18 CCL19 CCL22 CCL26 CCL27 CCL3L1 CCL5 CD74 CLCF1 CRLF1 GATA3 IFNA2 IFNA8 IFNL1 IFNL3 IL11RA IL12A IL12B IL13 IL15 IL16 IL17C IL1A IL1RN IL20 IL25 IL3 IL31RA IL33R IL36B IL36G IL36RN IL37 IL4 IL6ST IL7 IL9 KIT LIF SOCS1 SOCS2 SOCS3 SOCS4 SOCS6 TLR4 TNF TNFSF11 TNFSF12 TNFSF15 TNFSF8 TSLP WNT5A

Column: Table_1.docx-7-SYMBOL
Caption: The average expression levels of both upregulated TFs in VAT Treg were analyzed in six Treg clusters  Click here for additional data file
Genes (85): AIMP1 CCL13 CCL14 CCL16 CCL21 CCL24 CCL25 CCL28 CD70 CIAPIN1 CISH CLCF1 CNTFR CRLF1 CRLF2 CRLF3 CSF1 CSF1R CSF2RA CSF2RB CTF1 CXCL14 DOCK3 FLT3 FOXP3 GATA3 IFNA1 IFNA10 IFNA7 IFNB1 IFNL1 IFNL2 IFNL3 IFNW1 IL11RA IL12A IL12B IL12RB2 IL15 IL17A IL17B IL17D IL17F IL17RA IL18RAP IL19 IL1A IL1B IL20 IL25 IL27 IL34 IL36A IL37 IL38 IL3RA IL4 IL5 IL5RA IL6R IL6ST IL7 IL9 IL9R JAK3 LIFR LYN MAPK14 NOD2 SOCS1 SOCS2 SOCS3 SOCS5 SOCS6 SOCS7 STAT1 STAT3 TGFB1 TLR4 TLR6 TNF TNFSF13B TNFSF9 WNT5A XCL1

Column: Table_1.docx-8-SYMBOL
Caption: The average expression levels of both upregulated TFs in VAT Treg were analyzed in six Treg clusters  Click here for additional data file
Genes (79): CCL16 CCL17 CCL18 CCL19 CCL2 CCL24 CCL25 CCL26 CCL27 CCL28 CD274 CD70 CD74 CER1 CISH CLCF1 CLNK CRLF1 CRLF2 CSF3 CXCL14 CXCL6 CYTL1 DOCK9 EPOR EREG GHR GREM2 IFNA13 IFNA14 IFNA16 IFNA2 IFNA5 IFNE IFNL2 IFNLR1 IL10RB IL11 IL12A IL12B IL13 IL16 IL18 IL1A IL1B IL1R1 IL1R2 IL2 IL20RA IL21R IL23A IL25 IL26 IL2RG IL3 IL32 IL36B IL36G IL36R IL36RN IL4 IL9 MIF MPL OSM PRC1 SLC11A1 SOCS1 SOCS2 SOCS4 STAM2 THNSL2 TIMP1 TLR3 TNFSF12 TNFSF18 TNFSF4 TNFSF8 XCL1

Column: Table_1.docx-9-SYMBOL
Caption: The average expression levels of both upregulated TFs in VAT Treg were analyzed in six Treg clusters  Click here for additional data file
Genes (35): CCL13 CCL14 CCL20 CCL21 CCL22 CCL4L2 CSF2 CSF3R DOCK1 IFNA17 IFNA21 IFNA4 IFNA6 IFNB1 IFNK IL15 IL17A IL17B IL17D IL17F IL17RC IL19 IL21 IL22RA1 IL31RA IL38 IL5 IL6 LIFR OSMR SOCS3 SOCS5 SOCS6 TNFSF15 TNFSF9

Column: Table_1.docx-11-SYMBOL
Caption: The average expression levels of both upregulated TFs in VAT Treg were analyzed in six Treg clusters  Click here for additional data file
Genes (23): AHR BHLHE40 EPAS1 ETV5 FOXP3 GATA1 HOPX ID2 IKZF2 IKZF3 IKZF4 IRF4 MAF NR4A3 PHTF2 PLAGL1 POU2F2 RORA SP6 TCF7 TGIF1 YBX3 ZSCAN29

Column: Table_1.docx-12-SYMBOL
Caption: The average expression levels of both upregulated TFs in VAT Treg were analyzed in six Treg clusters  Click here for additional data file
Genes (37): AR ARID5A ARID5B BACH2 CREB3L2 EGR3 ETS2 ETV5 FOXP1 FOXP3 GATA3 GRHL1 HIF1A HIVEP3 HLF HOPX IKZF1 IKZF2 IKZF4 INSM1 JDP2 LEF1 MAF MXI1 NCOA3 NFIL3 PHTF2 PLAGL1 PRDM1 SATB1 SMAD1 TBX21 TCF7 TOX YBX3 ZBED5 ZEB2

Column: Table_1.docx-13-SYMBOL
Caption: The average expression levels of both upregulated TFs in VAT Treg were analyzed in six Treg clusters  Click here for additional data file
Genes (53): ARID5A ARNT2 ATF3 ATF6 BACH2 BHLHE40 CREM CSRNP1 EGR1 EOMES FOS FOSL2 FOXP3 GATA3 HLF HOPX HSF2 IKZF1 IKZF2 IRF4 IRF5 JDP2 JUN JUNB JUND KLF10 KLF3 KLF4 KLF8 LEF1 NFIL3 NFKBIA NFKBID NFKBIZ NPAS2 NR1D1 NR4A1 NR4A2 NR4A3 PHTF2 PPARG PRDM1 RBPJ RORA SATB1 SP6 TBX21 TCF7 TGIF1 THRA TOX2 ZBTB38 ZEB2
